Paper: PMC9252100
Source: Rummagene, which extracts columns of genes from supplementary tables. Genes are given as human symbols even where the study used another organism, and not in the table's order.

Column: fphar-13-905966.nxml--Gene
Caption: 15 s. Specific primer pairs were designed using NCBI BLAST and sequences provided in **Table 1**  Primers InformationCol2a1MMP3MMP9MMP13β-actinTRAF1TRAF 2TRAF3TRAF4TRAF6CXCL1CXCL6CXCL10CXCL16NOS2IL1RL1
Genes (13): CXCL1, CXCL10, CXCL16, CXCL6, IL33R, MMP13, MMP3, MMP9, NOS2, TRAF1, TRAF3, TRAF4, TRAF6
